Gene lists read by software from the paper's tables and supplementary files (Rummagene). Names were converted to human gene symbols, whatever the organism studied; row order is not kept.

Genes (10): JAG1 RB1 DPAGT1 CHGA TET2 SYP KIF9 GRID1 NFASC SMARCA4
Column: 41419_2024_Article_6916.nxml--Gene

Genes (31): SIX2 ZIC1 EGR1 EGR2 ZEB1 SOX2 PAX5 KLF12 SALL4 FOXQ1 GATA4 FLI1 LEF1 CDX2 GFI1 FOXA3 FOXC1 SOX5 IRF8 PRDM6 AHR GATA3 ELF3 PBX1 PRDM1 RUNX3 ETS2 MYOD1 ETV5 ETS1 MEF2C
Column: 41419_2024_6916_MOESM1_ESM.pdf-1-gene

Paper: PMC11345443
